Gene lists read by software from the paper's tables and supplementary files (Rummagene). Names were converted to human gene symbols, whatever the organism studied; row order is not kept.

Genes (5): CD40, CD80, PDCD1LG2, CD274, CD86
Column: fimmu-09-02510.nxml--Unnamed_0
Caption: no significant difference between non-attenuated and RA cercariae in this in vitro setup. Table **3**  Immune phenotype of (RA) cercariae stimulated Monocyte derived DCsMoDC PhenotypeCD80CD86CD40HLA-DRPD-L1PD-L2IL-10 production

Paper: PMC6220649
